Paper: PMC8672107
Gene lists read by software from the paper's tables and supplementary files (Rummagene). Names were converted to human gene symbols, whatever the organism studied; row order is not kept.

Column: JDR2021-9944589.nxml--Gene_symbol
Caption: were six common candidate targets (STAT3, VEGFA, FOS, TNF, TP53, and TGFB1) (Figure 3(d), **Table 2**  Target genes of triptolide related with CVDSTAT3VEGFAFOSTNFTP53TGFB1
Genes (6): FOS VEGFA TGFB1 STAT3 TNF TP53
